Paper: PMC6191404
Source: Rummagene, which extracts columns of genes from supplementary tables. Genes are given as human symbols even where the study used another organism, and not in the table's order.

Column: 40169_2018_Article_211.nxml--Markers
Caption: the latest development in molecular marker based GBM prognosis and their clinical outcomes (Table **2**)  Molecular marker based disease prognosis in Glioblastoma multiformeMGMTEGFRIDH1G-CIMPATRXTP53PTEN1p19q deletionSRCRPS6
Genes (8): PTEN, MGMT, ATRX, SRC, TP53, IDH1, EGFR, RPS6
